Source: Rummagene, which extracts columns of genes from supplementary tables. Genes are given as human symbols even where the study used another organism, and not in the table's order.

Genes (7): ATP5PF F8 F7 F2 F5 F9 F3
Column: scipharm-2012-80-731.nxml--FORMULATION_CODE; scipharm-2012-80-731.pdf-3-FORMULATION_CODE; scipharm-2012-80-731.pdf-6-FORMULATION_CODE
Caption: is chosen as the optimized formulation. The predicted and observed desirability is shown in **Table 7**  Desirability correlation of formulationsF1F2F3F4F5F6F7F8F9

Paper: PMC3447614
